Paper: PMC4401519
Source: Rummagene, which extracts columns of genes from supplementary tables. Genes are given as human symbols even where the study used another organism, and not in the table's order.

Column: ppat.1004827.s018.docx-0-Symbol
Caption: Confocal microscopy was used to examine live LN sections from LysM-GFP mice (MGI:2654931, **S1 Table**)  ID Numbers in Mouse Genome Informatics database (MGI).List of targeted mouse genes with gene symbols, synonyms, full names and MGI ID numbers are provided in alphabetical order.(DOCX)  Click here for additional data file
Genes (13): CXCR2 CD8A SDC1 ICAM1 CXCR4 PTPRC CD38 CDH5 CD4 PRDM1 CALCA SIGLEC1 LYVE1
